Paper: PMC11974662
Source: Rummagene, which extracts columns of genes from supplementary tables. Genes are given as human symbols even where the study used another organism, and not in the table's order.

Column: NRR-20-3574.nxml-Table_1-Function_class
Genes (19): TLR4, CD22, TLR2, CD36, ABCA7, ACE, LRP1, SYVN1, CD14, CD40LG, MMP9, MMP10, CD33, CD40, ABCG2, MMP2, UCHL1, MMP3, ECE1
